Paper: PMC9295449
Gene lists read by software from the paper's tables and supplementary files (Rummagene). Names were converted to human gene symbols, whatever the organism studied; row order is not kept.

Column: 40246_2022_Article_398.nxml--Gene_symbol
Caption: enzyme deficiency, which manifests with both autosomal recessive and autosomal dominant inheritance patterns (Table **1**)  Nomenclature for BH4 disordersGTPCH1PTPSSRDHPRPCD
Genes (5): PCBD1, PTS, GCH1, SPR, QDPR
